Source: Rummagene, which extracts columns of genes from supplementary tables. Genes are given as human symbols even where the study used another organism, and not in the table's order.

Genes (5): ELP2, PCNT, PEPD, PLD2, TMEM222
Column: 41593_2022_1161_MOESM2_ESM.xlsx-Table_S3-Unnamed_1966

Genes (5): FAAH2, PCNX1, POLD4, RNF44, SLC45A1
Column: 41593_2022_1161_MOESM2_ESM.xlsx-Table_S3-Unnamed_1967

Genes (5): CLN3, DOHH, NFATC2IP, OPLAH, PCNX2
Column: 41593_2022_1161_MOESM2_ESM.xlsx-Table_S3-Unnamed_1968

Genes (5): ELP3, FAM53B, PCOLCE, RARB, SH2D1A
Column: 41593_2022_1161_MOESM2_ESM.xlsx-Table_S3-Unnamed_1969

Genes (5): ACSBG1, NDUFAF3, PCSK1, ZNF438, ZNF516
Column: 41593_2022_1161_MOESM2_ESM.xlsx-Table_S3-Unnamed_1971

Genes (5): AMMECR1L, DLG4, MEIS1, NIPA2, PCSK2
Column: 41593_2022_1161_MOESM2_ESM.xlsx-Table_S3-Unnamed_1972

Genes (5): AHNAK2, PCYT1B, PTPRA, RHD, TECR
Column: 41593_2022_1161_MOESM2_ESM.xlsx-Table_S3-Unnamed_1973

Genes (5): BHLHE40, CCN2, COMMD8, CRY2, PDCD1
Column: 41593_2022_1161_MOESM2_ESM.xlsx-Table_S3-Unnamed_1974

Genes (5): LMO7, MAD2L1, MAGEB10, PDCD6, WDR82
Column: 41593_2022_1161_MOESM2_ESM.xlsx-Table_S3-Unnamed_1975

Genes (5): CTNNAL1, INTS8, KLF16, PDE1B, USPL1
Column: 41593_2022_1161_MOESM2_ESM.xlsx-Table_S3-Unnamed_1976

Genes (5): CANT1, CDK14, PAFAH1B1, PDE4A, TAPBP
Column: 41593_2022_1161_MOESM2_ESM.xlsx-Table_S3-Unnamed_1977

Genes (5): CTIF, EFL1, PDE4B, RAD51, TRPS1
Column: 41593_2022_1161_MOESM2_ESM.xlsx-Table_S3-Unnamed_1978

Genes (5): AGFG2, ATP2B3, KCTD7, MMP24, PDE4DIP
Column: 41593_2022_1161_MOESM2_ESM.xlsx-Table_S3-Unnamed_1979

Genes (5): ARL14EP, CHST7, FBXO21, LAPTM4B, PDE7B
Column: 41593_2022_1161_MOESM2_ESM.xlsx-Table_S3-Unnamed_1980

Genes (5): ARMCX2, CLK2, MICU1, PDE8A, POFUT3
Column: 41593_2022_1161_MOESM2_ESM.xlsx-Table_S3-Unnamed_1981

Genes (5): AKAP12, ASMTL, MAPRE3, PDE8B, TMEM59
Column: 41593_2022_1161_MOESM2_ESM.xlsx-Table_S3-Unnamed_1982

Genes (5): ARHGDIA, DNA2, PDGFD, PRKAR2A, VHL
Column: 41593_2022_1161_MOESM2_ESM.xlsx-Table_S3-Unnamed_1983

Genes (5): ARIH1, ARL4D, KIAA0040, PDGFRA, VPS45
Column: 41593_2022_1161_MOESM2_ESM.xlsx-Table_S3-Unnamed_1984

Genes (5): MAD2L2, MAP3K8, PDIA6, PRPF3, UBQLN1
Column: 41593_2022_1161_MOESM2_ESM.xlsx-Table_S3-Unnamed_1986

Genes (5): ACBD6, PDK4, PYGL, SERINC1, SNX2
Column: 41593_2022_1161_MOESM2_ESM.xlsx-Table_S3-Unnamed_1987

Genes (5): ABCC9, PDLIM4, RFNG, STAT5B, TRPT1
Column: 41593_2022_1161_MOESM2_ESM.xlsx-Table_S3-Unnamed_1988

Genes (5): CHST3, OCEL1, PDLIM5, SPIN4, TACSTD2
Column: 41593_2022_1161_MOESM2_ESM.xlsx-Table_S3-Unnamed_1989

Genes (5): CD109, PDHA1, PDPR, RAP1GAP, ZBTB20
Column: 41593_2022_1161_MOESM2_ESM.xlsx-Table_S3-Unnamed_1990

Genes (5): NAT9, PCBD1, PDXDC1, PLEKHM2, ZNF490
Column: 41593_2022_1161_MOESM2_ESM.xlsx-Table_S3-Unnamed_1991

Genes (5): CD5, LSM4, PDYN, PRKRA, SLC35D2
Column: 41593_2022_1161_MOESM2_ESM.xlsx-Table_S3-Unnamed_1992

Genes (5): ATMIN, CAV1, CNOT4, NECAP1, PDZD4
Column: 41593_2022_1161_MOESM2_ESM.xlsx-Table_S3-Unnamed_1993

Genes (5): CAPN5, MFAP3, MLXIPL, PELI3, URI1
Column: 41593_2022_1161_MOESM2_ESM.xlsx-Table_S3-Unnamed_1994

Genes (5): AGBL5, DENR, DOHH, PER1, ZNF185
Column: 41593_2022_1161_MOESM2_ESM.xlsx-Table_S3-Unnamed_1995

Genes (5): ATP5F1E, CYB5B, LNPEP, PEX7, SDSL
Column: 41593_2022_1161_MOESM2_ESM.xlsx-Table_S3-Unnamed_1996

Genes (5): ATP6V0A2, BICRA, PFDN5, SHROOM2, TXK
Column: 41593_2022_1161_MOESM2_ESM.xlsx-Table_S3-Unnamed_1997

Genes (5): ASPHD2, CFAP47, FAM168B, PFKP, ZNF473
Column: 41593_2022_1161_MOESM2_ESM.xlsx-Table_S3-Unnamed_1998

Genes (5): CYFIP2, DDX51, ITIH6, PGAP1, RPS18
Column: 41593_2022_1161_MOESM2_ESM.xlsx-Table_S3-Unnamed_1999

Genes (5): ATG7, ATN1, CD96, FOXK2, PGD
Column: 41593_2022_1161_MOESM2_ESM.xlsx-Table_S3-Unnamed_2000

Genes (5): ASXL1, BRWD3, MCFD2, PGLYRP2, SHMT2
Column: 41593_2022_1161_MOESM2_ESM.xlsx-Table_S3-Unnamed_2001

Genes (5): DNAJB9, GJA3, PGM1, PPT1, WDR24
Column: 41593_2022_1161_MOESM2_ESM.xlsx-Table_S3-Unnamed_2002

Genes (5): CHRNA5, DNASE1L1, PGP, PIGA, PPP3CA
Column: 41593_2022_1161_MOESM2_ESM.xlsx-Table_S3-Unnamed_2003

Genes (5): CADM1, CHRNB1, H2BC21, PGRMC2, TYSND1
Column: 41593_2022_1161_MOESM2_ESM.xlsx-Table_S3-Unnamed_2004

Genes (5): CRKL, MAP1LC3B, MORN1, PHACTR1, TRIP11
Column: 41593_2022_1161_MOESM2_ESM.xlsx-Table_S3-Unnamed_2005

Genes (5): ATP5MG, ITSN1, LOXHD1, PHACTR2, TPD52
Column: 41593_2022_1161_MOESM2_ESM.xlsx-Table_S3-Unnamed_2006

Genes (5): CASP8, FBXO34, PHF10, PRPF6, RPP38
Column: 41593_2022_1161_MOESM2_ESM.xlsx-Table_S3-Unnamed_2007

Genes (5): MFAP3L, PEX2, PHF12, SLC25A13, THOC5
Column: 41593_2022_1161_MOESM2_ESM.xlsx-Table_S3-Unnamed_2008

Genes (5): CTSL, JADE3, MRPL49, PIGW, SUCLG2
Column: 41593_2022_1161_MOESM2_ESM.xlsx-Table_S3-Unnamed_2009

Genes (5): C2CD3, DLD, JADE1, LRRC3, RREB1
Column: 41593_2022_1161_MOESM2_ESM.xlsx-Table_S3-Unnamed_2010

Genes (5): CASP2, CLCN4, PHF19, THAP11, UNC5CL
Column: 41593_2022_1161_MOESM2_ESM.xlsx-Table_S3-Unnamed_2011

Genes (5): MXI1, ORC4, PHF2, SLC4A8, TFF3
Column: 41593_2022_1161_MOESM2_ESM.xlsx-Table_S3-Unnamed_2012

Genes (5): ADCY6, ATP2A2, PHF3, RGS10, TNR
Column: 41593_2022_1161_MOESM2_ESM.xlsx-Table_S3-Unnamed_2013

Genes (5): CALU, HSPA1B, NME4, PHF5A, UBE2K
Column: 41593_2022_1161_MOESM2_ESM.xlsx-Table_S3-Unnamed_2014

Genes (5): CHRNB2, CIT, IKZF1, PHKA2, TUBA1A
Column: 41593_2022_1161_MOESM2_ESM.xlsx-Table_S3-Unnamed_2015

Genes (5): DDX5, NDC80, PHKG2, PTK6, STAT1
Column: 41593_2022_1161_MOESM2_ESM.xlsx-Table_S3-Unnamed_2016

Genes (5): ANKH, NDUFB6, PHYHIP, SAP25, SLC25A25
Column: 41593_2022_1161_MOESM2_ESM.xlsx-Table_S3-Unnamed_2017

Genes (5): ARHGAP1, BCKDK, C19orf44, IVNS1ABP, PIAS1
Column: 41593_2022_1161_MOESM2_ESM.xlsx-Table_S3-Unnamed_2018

Genes (5): EEF1A2, MSC, PIAS2, RAD18, TSPO
Column: 41593_2022_1161_MOESM2_ESM.xlsx-Table_S3-Unnamed_2019

Genes (5): GNAL, KCNE1, PICK1, PJA2, SEC61G
Column: 41593_2022_1161_MOESM2_ESM.xlsx-Table_S3-Unnamed_2021

Genes (5): AP3M1, HDAC4, PIF1, PLCB1, THUMPD1
Column: 41593_2022_1161_MOESM2_ESM.xlsx-Table_S3-Unnamed_2022

Genes (5): EIF2S2, GALK1, IGF1R, PIGU, PIM2
Column: 41593_2022_1161_MOESM2_ESM.xlsx-Table_S3-Unnamed_2023

Genes (5): KLF8, MAPK8, PIK3R6, WAPL, XRCC5
Column: 41593_2022_1161_MOESM2_ESM.xlsx-Table_S3-Unnamed_2025

Genes (5): DPM1, GSAP, INTS6L, RBCK1, TMF1
Column: 41593_2022_1161_MOESM2_ESM.xlsx-Table_S3-Unnamed_2026

Genes (5): C1QTNF3, FNTA, PIPOX, STX11, TUFM
Column: 41593_2022_1161_MOESM2_ESM.xlsx-Table_S3-Unnamed_2027

Genes (5): FBXO38, HIPK3, PIR, TM9SF1, ZC3H14
Column: 41593_2022_1161_MOESM2_ESM.xlsx-Table_S3-Unnamed_2028

Genes (5): EEF1E1, GATA1, PITPNC1, RCL1, TUFM
Column: 41593_2022_1161_MOESM2_ESM.xlsx-Table_S3-Unnamed_2029

Genes (5): CUL4B, PAX6, PITPNM3, SPIDR, UQCRB
Column: 41593_2022_1161_MOESM2_ESM.xlsx-Table_S3-Unnamed_2030

Genes (5): GTF3C1, H4C8, PEX3, PITX1, ZNF7
Column: 41593_2022_1161_MOESM2_ESM.xlsx-Table_S3-Unnamed_2031

Genes (5): BLVRB, BPTF, ITGB5, PIWIL4, TMBIM6
Column: 41593_2022_1161_MOESM2_ESM.xlsx-Table_S3-Unnamed_2032

Genes (5): FBXW8, MBD1, NUDT3, PIGA, PKD1
Column: 41593_2022_1161_MOESM2_ESM.xlsx-Table_S3-Unnamed_2033

Genes (5): HSD17B4, MXRA5, MYB, PKD1L3, SBF2
Column: 41593_2022_1161_MOESM2_ESM.xlsx-Table_S3-Unnamed_2034

Genes (5): DNAAF10, KCNH5, KDM4B, PICK1, PLA1A
Column: 41593_2022_1161_MOESM2_ESM.xlsx-Table_S3-Unnamed_2035

Genes (5): AQR, JAG1, PLA2G12A, SNRPB, UTP25
Column: 41593_2022_1161_MOESM2_ESM.xlsx-Table_S3-Unnamed_2036

Genes (5): ALG13, PIAS3, PLAAT3, POLR2C, UQCRQ
Column: 41593_2022_1161_MOESM2_ESM.xlsx-Table_S3-Unnamed_2037

Genes (5): COPS7B, DTX2, NDUFS7, PLA2G1B, PTPN12
Column: 41593_2022_1161_MOESM2_ESM.xlsx-Table_S3-Unnamed_2038

Genes (5): CD38, PDE4C, PLAUR, RHBDD1, TTPA
Column: 41593_2022_1161_MOESM2_ESM.xlsx-Table_S3-Unnamed_2039

Genes (5): HMGXB3, ISCA2, PLCD1, PTK2B, STAM2
Column: 41593_2022_1161_MOESM2_ESM.xlsx-Table_S3-Unnamed_2040

Genes (5): NFIX, PLCD4, RBBP5, UNC119, ZC3HC1
Column: 41593_2022_1161_MOESM2_ESM.xlsx-Table_S3-Unnamed_2041

Genes (5): COMMD7, IDH3B, PLCXD2, RAB9A, YPEL1
Column: 41593_2022_1161_MOESM2_ESM.xlsx-Table_S3-Unnamed_2042

Genes (5): ARSD, NDOR1, NECAB2, PLCXD3, SETDB1
Column: 41593_2022_1161_MOESM2_ESM.xlsx-Table_S3-Unnamed_2043

Genes (5): ANKFY1, HSD3B7, MTMR4, PLD1, YAF2
Column: 41593_2022_1161_MOESM2_ESM.xlsx-Table_S3-Unnamed_2044

Genes (5): ELF4, GJC1, LRP3, PLD5, SLC6A19
Column: 41593_2022_1161_MOESM2_ESM.xlsx-Table_S3-Unnamed_2045

Genes (5): CNTNAP1, PEX13, PLEC, TOR1A, UMPS
Column: 41593_2022_1161_MOESM2_ESM.xlsx-Table_S3-Unnamed_2046

Genes (5): DDX23, LRBA, MMADHC, PLEKHA6, TRMT61A
Column: 41593_2022_1161_MOESM2_ESM.xlsx-Table_S3-Unnamed_2047

Genes (5): CNOT8, HIPK2, MPZL1, P2RY8, PLEKHA8
Column: 41593_2022_1161_MOESM2_ESM.xlsx-Table_S3-Unnamed_2048

Genes (5): CLPB, DEGS1, PLEKHG1, TAF7L, UBE2D2
Column: 41593_2022_1161_MOESM2_ESM.xlsx-Table_S3-Unnamed_2050

Genes (5): ACTR3, MACROH2A1, MGAT1, MT-CYB, PLIN2
Column: 41593_2022_1161_MOESM2_ESM.xlsx-Table_S3-Unnamed_2051

Genes (5): CARS1, CDCA7, CES2, DNMT1, PLK2
Column: 41593_2022_1161_MOESM2_ESM.xlsx-Table_S3-Unnamed_2052

Genes (5): ADAMTS10, AGA, AMPD2, PLOD1, SLC12A2
Column: 41593_2022_1161_MOESM2_ESM.xlsx-Table_S3-Unnamed_2053

Genes (5): ATP6V1F, ERCC1, NEDD1, PLOD2, UBE2A
Column: 41593_2022_1161_MOESM2_ESM.xlsx-Table_S3-Unnamed_2054

Genes (5): BSCL2, ILF3, PLOD3, SYT14, YWHAZ
Column: 41593_2022_1161_MOESM2_ESM.xlsx-Table_S3-Unnamed_2055

Genes (5): GYS1, PLSCR1, TBX15, UBE2B, ZBTB11
Column: 41593_2022_1161_MOESM2_ESM.xlsx-Table_S3-Unnamed_2056

Genes (5): AGO1, EEIG1, PLSCR4, REEP4, SKP2
Column: 41593_2022_1161_MOESM2_ESM.xlsx-Table_S3-Unnamed_2057

Genes (5): FLI1, LRRC56, NAGA, PGM1, PLXDC1
Column: 41593_2022_1161_MOESM2_ESM.xlsx-Table_S3-Unnamed_2059

Genes (5): BTNL3, FAM8A1, HMGCL, MATCAP1, PLXDC2
Column: 41593_2022_1161_MOESM2_ESM.xlsx-Table_S3-Unnamed_2060

Genes (5): CSMD3, MS4A3, PLXNA3, TFF3, TTF2
Column: 41593_2022_1161_MOESM2_ESM.xlsx-Table_S3-Unnamed_2061

Genes (5): BICD2, CALM1, DEXI, HEBP2, PLXNA4
Column: 41593_2022_1161_MOESM2_ESM.xlsx-Table_S3-Unnamed_2062

Genes (5): DEF6, EVI2A, GRK5, PLXNB1, WNT3
Column: 41593_2022_1161_MOESM2_ESM.xlsx-Table_S3-Unnamed_2063

Genes (5): HCN1, KRAS, LRP8, PLXNB3, POFUT1
Column: 41593_2022_1161_MOESM2_ESM.xlsx-Table_S3-Unnamed_2064

Genes (5): ATF6, CXCR2, HPS1, PGM1, PNKD
Column: 41593_2022_1161_MOESM2_ESM.xlsx-Table_S3-Unnamed_2066

Genes (5): ANKMY1, PNMA3, POC1B, RPA1, UBR4
Column: 41593_2022_1161_MOESM2_ESM.xlsx-Table_S3-Unnamed_2067

Genes (5): KXD1, MTMR14, PNMA6A, RPS6KA1, TTC28
Column: 41593_2022_1161_MOESM2_ESM.xlsx-Table_S3-Unnamed_2068

Genes (5): CNPPD1, IGF1R, JUN, PNOC, SSTR2
Column: 41593_2022_1161_MOESM2_ESM.xlsx-Table_S3-Unnamed_2069

Genes (5): ABCB9, DENND5A, PNPLA7, PTN, RPP14
Column: 41593_2022_1161_MOESM2_ESM.xlsx-Table_S3-Unnamed_2070

Genes (5): ADO, DARS2, POC1A, SLC33A1, TGFBRAP1
Column: 41593_2022_1161_MOESM2_ESM.xlsx-Table_S3-Unnamed_2071

Genes (5): APEX1, GLYCTK, POGZ, SBNO2, SH2D1A
Column: 41593_2022_1161_MOESM2_ESM.xlsx-Table_S3-Unnamed_2072

Genes (5): GNAI3, HABP4, HOXD3, POLA1, UBXN2B
Column: 41593_2022_1161_MOESM2_ESM.xlsx-Table_S3-Unnamed_2073

Genes (5): ENTPD4, LY96, POLQ, PSMA3, SELENOI
Column: 41593_2022_1161_MOESM2_ESM.xlsx-Table_S3-Unnamed_2074

Genes (5): BPHL, CISD2, HIPK2, POLR2A, RIMS1
Column: 41593_2022_1161_MOESM2_ESM.xlsx-Table_S3-Unnamed_2075

Genes (5): C11orf24, PIGG, PML, POLR2J, TESK2
Column: 41593_2022_1161_MOESM2_ESM.xlsx-Table_S3-Unnamed_2076

Genes (5): NF1, POLR2J2, RXRA, SPTLC2, ZNF200
Column: 41593_2022_1161_MOESM2_ESM.xlsx-Table_S3-Unnamed_2077

Genes (5): B3GALT6, ING3, NUDT21, POLR2J3, SESN2
Column: 41593_2022_1161_MOESM2_ESM.xlsx-Table_S3-Unnamed_2078

Genes (5): ATP2A3, DDB2, LYN, POLR2K, TOR1B
Column: 41593_2022_1161_MOESM2_ESM.xlsx-Table_S3-Unnamed_2079

Genes (5): DDOST, EZH1, G3BP1, LILRB3, POLR3C
Column: 41593_2022_1161_MOESM2_ESM.xlsx-Table_S3-Unnamed_2080

Genes (5): AP3B1, JAM3, NIPSNAP3A, OLIG2, POLR3H
Column: 41593_2022_1161_MOESM2_ESM.xlsx-Table_S3-Unnamed_2081

Genes (5): LMX1B, MAPKAP1, NBL1, POLRMT, VPS18
Column: 41593_2022_1161_MOESM2_ESM.xlsx-Table_S3-Unnamed_2082

Genes (5): ARHGEF7, MICAL1, NARS1, OTOGL, POM121L2
Column: 41593_2022_1161_MOESM2_ESM.xlsx-Table_S3-Unnamed_2083

Genes (5): CCDC88A, GAB1, POMC, SRRM2, UBAC1
Column: 41593_2022_1161_MOESM2_ESM.xlsx-Table_S3-Unnamed_2084

Genes (5): NPEPPS, POMGNT1, PTAFR, RNF113A, ZNF671
Column: 41593_2022_1161_MOESM2_ESM.xlsx-Table_S3-Unnamed_2085

Genes (5): ERCC6L2, NDC80, PON1, WDR77, ZNF700
Column: 41593_2022_1161_MOESM2_ESM.xlsx-Table_S3-Unnamed_2086

Genes (5): ARHGAP36, EVI5L, PHLPP2, POPDC2, RPS6KB2
Column: 41593_2022_1161_MOESM2_ESM.xlsx-Table_S3-Unnamed_2087

Genes (5): CDC37L1, GNL1, POC1A, POPDC3, TOB2
Column: 41593_2022_1161_MOESM2_ESM.xlsx-Table_S3-Unnamed_2088

Genes (5): DICER1, GDF6, IRF7, POU6F2, RBBP5
Column: 41593_2022_1161_MOESM2_ESM.xlsx-Table_S3-Unnamed_2089

Genes (5): BLOC1S2, DICER1, PPARA, SLC7A1, SYNE2
Column: 41593_2022_1161_MOESM2_ESM.xlsx-Table_S3-Unnamed_2090

Genes (5): ALDH4A1, CALM3, CASC3, CBX4, PPEF1
Column: 41593_2022_1161_MOESM2_ESM.xlsx-Table_S3-Unnamed_2092

Genes (5): FBXO7, LPIN1, PPFIA4, SYTL4, TFE3
Column: 41593_2022_1161_MOESM2_ESM.xlsx-Table_S3-Unnamed_2093

Genes (5): ATG4A, GAN, NEDD9, PPIB, SNAI3
Column: 41593_2022_1161_MOESM2_ESM.xlsx-Table_S3-Unnamed_2094

Genes (5): COPS6, LIG4, PPIC, SMC2, UBE2D3
Column: 41593_2022_1161_MOESM2_ESM.xlsx-Table_S3-Unnamed_2095

Genes (5): CSTF2, LTBP2, PPIL4, RBM12, SFPQ
Column: 41593_2022_1161_MOESM2_ESM.xlsx-Table_S3-Unnamed_2096

Genes (5): KDELR2, MEOX1, MFRP, PPM1A, RAB2A
Column: 41593_2022_1161_MOESM2_ESM.xlsx-Table_S3-Unnamed_2097

Genes (5): CAT, GNG5, PPM1D, PTPRE, TUBB4A
Column: 41593_2022_1161_MOESM2_ESM.xlsx-Table_S3-Unnamed_2098

Genes (5): KAT6B, MBNL3, MRPS17, PPM1F, TLE4
Column: 41593_2022_1161_MOESM2_ESM.xlsx-Table_S3-Unnamed_2099

Genes (5): APP, PPM1L, SLC27A4, SRSF9, TRIO
Column: 41593_2022_1161_MOESM2_ESM.xlsx-Table_S3-Unnamed_2100

Genes (5): ERCC1, KDM5B, PDP1, RELL1, WWP2
Column: 41593_2022_1161_MOESM2_ESM.xlsx-Table_S3-Unnamed_2101

Genes (5): EIF1, FER, MDH2, MRPS14, PPP1CA
Column: 41593_2022_1161_MOESM2_ESM.xlsx-Table_S3-Unnamed_2102

Genes (5): CAPN1, FNBP1, PPP1CC, SNAP25, WDR47
Column: 41593_2022_1161_MOESM2_ESM.xlsx-Table_S3-Unnamed_2103

Genes (5): CGRRF1, PPP1R13B, SLC30A9, TRAPPC6B, TRAPPC8
Column: 41593_2022_1161_MOESM2_ESM.xlsx-Table_S3-Unnamed_2104

Genes (5): ACP5, ARL2BP, CPVL, HOPX, PPP1R15B
Column: 41593_2022_1161_MOESM2_ESM.xlsx-Table_S3-Unnamed_2105

Genes (5): NEDD4, PPP1R16B, RGS14, RNF175, SLC36A1
Column: 41593_2022_1161_MOESM2_ESM.xlsx-Table_S3-Unnamed_2106

Genes (5): PPP1R3C, RARS1, SHARPIN, WDFY3, ZKSCAN3
Column: 41593_2022_1161_MOESM2_ESM.xlsx-Table_S3-Unnamed_2107

Genes (5): CBR4, GORAB, PPP1R3F, RNF24, TAF4
Column: 41593_2022_1161_MOESM2_ESM.xlsx-Table_S3-Unnamed_2108

Genes (5): CEBPE, CSF2RB, KLRC2, PPP2R1A, TAB2
Column: 41593_2022_1161_MOESM2_ESM.xlsx-Table_S3-Unnamed_2109

Genes (5): ARSD, KCNIP2, PIP, PPP2R1B, RBM10
Column: 41593_2022_1161_MOESM2_ESM.xlsx-Table_S3-Unnamed_2110

Genes (5): F13A1, NIT1, PPP2R5C, ROBO3, SMARCD1
Column: 41593_2022_1161_MOESM2_ESM.xlsx-Table_S3-Unnamed_2111

Genes (5): CACNB3, KIF22, PPP6R3, S100P, TIGD1
Column: 41593_2022_1161_MOESM2_ESM.xlsx-Table_S3-Unnamed_2112

Genes (5): MCM4, PPTC7, SP3, SRSF11, STAT5B
Column: 41593_2022_1161_MOESM2_ESM.xlsx-Table_S3-Unnamed_2113

Genes (5): CAMK2B, FAM184A, PPWD1, SENP5, SNN
Column: 41593_2022_1161_MOESM2_ESM.xlsx-Table_S3-Unnamed_2114

Genes (5): ESCO2, FBLN5, IPCEF1, PQBP1, TRAF1
Column: 41593_2022_1161_MOESM2_ESM.xlsx-Table_S3-Unnamed_2115

Genes (5): DAXX, NEK7, PAK1, PRDX4, TOMM40
Column: 41593_2022_1161_MOESM2_ESM.xlsx-Table_S3-Unnamed_2117

Genes (5): ASB1, CD40, PREPL, SPTLC2, TGFB3
Column: 41593_2022_1161_MOESM2_ESM.xlsx-Table_S3-Unnamed_2118

Genes (5): ATXN10, DCUN1D3, POR, PRF1, RPL36AL
Column: 41593_2022_1161_MOESM2_ESM.xlsx-Table_S3-Unnamed_2119

Genes (5): APC, COQ2, MYL6, PRG2, TMX4
Column: 41593_2022_1161_MOESM2_ESM.xlsx-Table_S3-Unnamed_2120

Genes (5): CD44, GGT7, PRICKLE1, STK24, UBR4
Column: 41593_2022_1161_MOESM2_ESM.xlsx-Table_S3-Unnamed_2121

Genes (5): PRKAR2B, RAD51, STARD7, SYTL4, YLPM1
Column: 41593_2022_1161_MOESM2_ESM.xlsx-Table_S3-Unnamed_2122

Genes (5): B3GAT3, HSPG2, PRKCA, TRIM22, XAF1
Column: 41593_2022_1161_MOESM2_ESM.xlsx-Table_S3-Unnamed_2123

Genes (5): BCKDHB, ECEL1, FCGBP, GABPB1, PRKCB
Column: 41593_2022_1161_MOESM2_ESM.xlsx-Table_S3-Unnamed_2124

Genes (5): BIRC2, HNRNPA0, IFT27, MME, PRKCE
Column: 41593_2022_1161_MOESM2_ESM.xlsx-Table_S3-Unnamed_2125

Genes (5): BET1, PPIH, PRKCG, SCAPER, USF2
Column: 41593_2022_1161_MOESM2_ESM.xlsx-Table_S3-Unnamed_2126

Genes (5): BNC2, CIRSR, ITGA5, PRKCH, SRY
Column: 41593_2022_1161_MOESM2_ESM.xlsx-Table_S3-Unnamed_2127

Genes (5): ADA, CRYBA1, PRKDC, RARA, ZNF217
Column: 41593_2022_1161_MOESM2_ESM.xlsx-Table_S3-Unnamed_2128

Genes (5): DDX18, DHDDS, PRKRA, XYLT1, ZNF764
Column: 41593_2022_1161_MOESM2_ESM.xlsx-Table_S3-Unnamed_2129

Genes (5): ARHGAP26, PRKRIP1, RPGR, SEL1L, ZC3H4
Column: 41593_2022_1161_MOESM2_ESM.xlsx-Table_S3-Unnamed_2130

Genes (5): CYFIP2, LRRC37A, NIPAL2, PRKX, TMC6
Column: 41593_2022_1161_MOESM2_ESM.xlsx-Table_S3-Unnamed_2131

Genes (5): ARMC6, CKAP2L, CLDN14, PRL, SPON1
Column: 41593_2022_1161_MOESM2_ESM.xlsx-Table_S3-Unnamed_2132

Genes (5): CDC40, EIF4G1, PRLR, SP2, TTI1
Column: 41593_2022_1161_MOESM2_ESM.xlsx-Table_S3-Unnamed_2133

Genes (5): ABCF1, KLLN, PRMT2, QRSL1, SLC22A4
Column: 41593_2022_1161_MOESM2_ESM.xlsx-Table_S3-Unnamed_2134

Genes (5): CTSF, HOXB2, KIAA0586, PRMT6, RELN
Column: 41593_2022_1161_MOESM2_ESM.xlsx-Table_S3-Unnamed_2135

Genes (5): DNAJC12, LTBR, PRNP, RHD, TDG
Column: 41593_2022_1161_MOESM2_ESM.xlsx-Table_S3-Unnamed_2136

Genes (5): LRRC15, NME7, PPP1CC, PROC, SALL4
Column: 41593_2022_1161_MOESM2_ESM.xlsx-Table_S3-Unnamed_2137

Genes (5): CTSS, FLT4, PRODH, STK25, USP20
Column: 41593_2022_1161_MOESM2_ESM.xlsx-Table_S3-Unnamed_2138

Genes (5): HLA-G, NAP1L4, PROS1, PURB, RYR3
Column: 41593_2022_1161_MOESM2_ESM.xlsx-Table_S3-Unnamed_2139

Genes (5): ANKRD36C, PRPF39, SKAP1, SNRPD1, TLR8
Column: 41593_2022_1161_MOESM2_ESM.xlsx-Table_S3-Unnamed_2141

Genes (5): CREG1, HADHA, PRP4K, SLC31A1, SMPD2
Column: 41593_2022_1161_MOESM2_ESM.xlsx-Table_S3-Unnamed_2142

Genes (5): DECR1, MAPK7, NIPSNAP3B, PRPSAP2, TFIP11
Column: 41593_2022_1161_MOESM2_ESM.xlsx-Table_S3-Unnamed_2143

Genes (5): COL11A2, GOLGB1, MRPS31, NGRN, PRR14
Column: 41593_2022_1161_MOESM2_ESM.xlsx-Table_S3-Unnamed_2144

Genes (5): PDGFB, PRRT2, PSMC6, RECK, TRPC4AP
Column: 41593_2022_1161_MOESM2_ESM.xlsx-Table_S3-Unnamed_2145

Genes (5): DAND5, GLRA1, PRRX1, SLC26A2, SMAD4
Column: 41593_2022_1161_MOESM2_ESM.xlsx-Table_S3-Unnamed_2146

Genes (5): COQ4, HMCES, LTN1, PRSS16, SCAF11
Column: 41593_2022_1161_MOESM2_ESM.xlsx-Table_S3-Unnamed_2147

Genes (5): IPO7, KLHDC3, MECR, PRSS23, ZNF23
Column: 41593_2022_1161_MOESM2_ESM.xlsx-Table_S3-Unnamed_2148

Genes (5): BATF3, PRSS36, RAB27B, RBFOX2, RFX5
Column: 41593_2022_1161_MOESM2_ESM.xlsx-Table_S3-Unnamed_2149

Genes (5): MPZL1, PHF23, PSAT1, YY1, ZMYND12
Column: 41593_2022_1161_MOESM2_ESM.xlsx-Table_S3-Unnamed_2151

Genes (5): BECN1, FBXO9, GTPBP8, PSD, PUM2
Column: 41593_2022_1161_MOESM2_ESM.xlsx-Table_S3-Unnamed_2152

Genes (5): ACTN4, ATR, FARP2, PSD3, ZNF385B
Column: 41593_2022_1161_MOESM2_ESM.xlsx-Table_S3-Unnamed_2153

Genes (5): APC, CPLANE2, HOXD3, PSEN1, SF3B4
Column: 41593_2022_1161_MOESM2_ESM.xlsx-Table_S3-Unnamed_2154

Genes (5): DHX35, ITGB1BP1, MEN1, PSEN2, SSR4
Column: 41593_2022_1161_MOESM2_ESM.xlsx-Table_S3-Unnamed_2155

Genes (5): AFAP1, HIP1R, PPT1, PSG7, SLC25A53
Column: 41593_2022_1161_MOESM2_ESM.xlsx-Table_S3-Unnamed_2156

Genes (5): IFT52, KIDINS220, NKTR, PSIP1, RALBP1
Column: 41593_2022_1161_MOESM2_ESM.xlsx-Table_S3-Unnamed_2157

Genes (5): BRD1, FARSA, MRPS35, PDYN, PSMD10
Column: 41593_2022_1161_MOESM2_ESM.xlsx-Table_S3-Unnamed_2158

Genes (5): IHH, MFAP1, PHKA2, PSMD14, SEMA4G
Column: 41593_2022_1161_MOESM2_ESM.xlsx-Table_S3-Unnamed_2159

Genes (5): GTPBP3, MKLN1, PSMG1, ST3GAL1, TARBP2
Column: 41593_2022_1161_MOESM2_ESM.xlsx-Table_S3-Unnamed_2160

Genes (5): DNMT1, GUSB, HPSE, MAP2K2, PSMG4
Column: 41593_2022_1161_MOESM2_ESM.xlsx-Table_S3-Unnamed_2161

Genes (5): CTNND1, IL18R1, PIGH, POLE, PTAR1
Column: 41593_2022_1161_MOESM2_ESM.xlsx-Table_S3-Unnamed_2162

Genes (5): NCK2, PTBP1, SELPLG, THRA, UBR3
Column: 41593_2022_1161_MOESM2_ESM.xlsx-Table_S3-Unnamed_2163

Genes (5): KCNQ5, OSGIN2, PIGK, PLAGL1, PTCH1
Column: 41593_2022_1161_MOESM2_ESM.xlsx-Table_S3-Unnamed_2164

Genes (5): CTPS2, GLIPR2, LONP2, PDE4B, PTEN
Column: 41593_2022_1161_MOESM2_ESM.xlsx-Table_S3-Unnamed_2165

Genes (5): PGLYRP1, PTGDR, PTPN6, SLC25A24, ZNF638
Column: 41593_2022_1161_MOESM2_ESM.xlsx-Table_S3-Unnamed_2166

Genes (5): CDKN2C, PTGR1, STAB1, UNC13A, USP24
Column: 41593_2022_1161_MOESM2_ESM.xlsx-Table_S3-Unnamed_2168

Genes (5): EXT2, NR2C2, PRPF31, PTGS2, SEMA4F
Column: 41593_2022_1161_MOESM2_ESM.xlsx-Table_S3-Unnamed_2169

Genes (5): EIF3J, PTH2R, ROCK2, SUN1, ZDHHC15
Column: 41593_2022_1161_MOESM2_ESM.xlsx-Table_S3-Unnamed_2170

Genes (5): DDX59, HADHB, PTK2B, RNF19A, ST3GAL5
Column: 41593_2022_1161_MOESM2_ESM.xlsx-Table_S3-Unnamed_2171

Genes (5): H3-3A, HIVEP2, PEPD, PTK7, SEL1L3
Column: 41593_2022_1161_MOESM2_ESM.xlsx-Table_S3-Unnamed_2172

Genes (5): ARF1, CLN5, ELF4, F11R, PTMA
Column: 41593_2022_1161_MOESM2_ESM.xlsx-Table_S3-Unnamed_2173

Genes (5): HSPA1B, IL7R, NARS1, PTP4A1, UBE2S
Column: 41593_2022_1161_MOESM2_ESM.xlsx-Table_S3-Unnamed_2174

Genes (5): GRINA, HACD1, NCAPD2, TSC1, TSFM
Column: 41593_2022_1161_MOESM2_ESM.xlsx-Table_S3-Unnamed_2175

Genes (5): EPRS1, MIS18BP1, PTPN1, QRICH1, SLC35A1
Column: 41593_2022_1161_MOESM2_ESM.xlsx-Table_S3-Unnamed_2176

Genes (5): GLCE, PLCH2, PPP1R26, PTPN11, SLC7A14
Column: 41593_2022_1161_MOESM2_ESM.xlsx-Table_S3-Unnamed_2177

Genes (5): ASXL3, CCDC97, GPR18, PTPN4, TNFRSF8
Column: 41593_2022_1161_MOESM2_ESM.xlsx-Table_S3-Unnamed_2178

Genes (5): ACTR6, AVP, DDX21, GPX7, PTPN5
Column: 41593_2022_1161_MOESM2_ESM.xlsx-Table_S3-Unnamed_2179

Genes (5): ISOC2, LBX1, NADK, NCOA3, PTPRD
Column: 41593_2022_1161_MOESM2_ESM.xlsx-Table_S3-Unnamed_2180

Genes (5): ADAMTSL3, HCFC1, PTPRN2, SH2B2, SMAD3
Column: 41593_2022_1161_MOESM2_ESM.xlsx-Table_S3-Unnamed_2182

Genes (5): ATP9B, MX2, PTPRR, RIGI, SBNO1
Column: 41593_2022_1161_MOESM2_ESM.xlsx-Table_S3-Unnamed_2183

Genes (5): CSK, LSM6, PTPRT, RPS23, TMEM60
Column: 41593_2022_1161_MOESM2_ESM.xlsx-Table_S3-Unnamed_2184

Genes (5): ARMC5, FLI1, PTPRZ1, TCTA, TNRC6B
Column: 41593_2022_1161_MOESM2_ESM.xlsx-Table_S3-Unnamed_2185

Genes (5): CD2, DHRSX, PTS, TIRAP, ZNF529
Column: 41593_2022_1161_MOESM2_ESM.xlsx-Table_S3-Unnamed_2186

Genes (5): ATAT1, CD151, NCOA6, PTTG1IP, RTN4
Column: 41593_2022_1161_MOESM2_ESM.xlsx-Table_S3-Unnamed_2187

Genes (5): ARL1, DMTF1, KIF7, PUF60, SMARCB1
Column: 41593_2022_1161_MOESM2_ESM.xlsx-Table_S3-Unnamed_2188

Genes (5): AHNAK2, CLN5, CTCF, MEGF8, NECTIN3
Column: 41593_2022_1161_MOESM2_ESM.xlsx-Table_S3-Unnamed_2191

Genes (5): CAV2, CTNND1, PWWP2A, STS, SYNJ1
Column: 41593_2022_1161_MOESM2_ESM.xlsx-Table_S3-Unnamed_2193

Genes (5): DLD, GABRB3, MINDY2, PIGC, PYCARD
Column: 41593_2022_1161_MOESM2_ESM.xlsx-Table_S3-Unnamed_2194

Genes (5): MYOM2, NUP214, PYDC1, RER1, SUZ12
Column: 41593_2022_1161_MOESM2_ESM.xlsx-Table_S3-Unnamed_2195

Genes (5): CA4, CASP7, CD81, FKRP, PYGB
Column: 41593_2022_1161_MOESM2_ESM.xlsx-Table_S3-Unnamed_2196

Genes (5): POU2F2, PYHIN1, RPS18, TAF6, YME1L1
Column: 41593_2022_1161_MOESM2_ESM.xlsx-Table_S3-Unnamed_2197

Genes (5): CMC4, PPP2R5A, QDPR, SLC16A6, TIMM50
Column: 41593_2022_1161_MOESM2_ESM.xlsx-Table_S3-Unnamed_2198

Genes (5): GTF2E2, LETMD1, PARK7, RAB11FIP3, UBE2E1
Column: 41593_2022_1161_MOESM2_ESM.xlsx-Table_S3-Unnamed_2199

Genes (5): BBS7, RAB11FIP4, SASH3, SPAG9, TMF1
Column: 41593_2022_1161_MOESM2_ESM.xlsx-Table_S3-Unnamed_2200

Genes (5): CREBBP, PI4K2A, RAB11FIP5, TSPAN8, VBP1
Column: 41593_2022_1161_MOESM2_ESM.xlsx-Table_S3-Unnamed_2201

Genes (5): HERC2, LSM2, RAB13, RNF170, YES1
Column: 41593_2022_1161_MOESM2_ESM.xlsx-Table_S3-Unnamed_2202

Genes (5): AP5Z1, CORO2A, NUP62, RAB27A, SETX
Column: 41593_2022_1161_MOESM2_ESM.xlsx-Table_S3-Unnamed_2203

Genes (5): ITPK1, KLHL7, RAB27B, TENM1, TRIM52
Column: 41593_2022_1161_MOESM2_ESM.xlsx-Table_S3-Unnamed_2204

Genes (5): FDFT1, MFHAS1, PITX3, RAB2A, ZNF138
Column: 41593_2022_1161_MOESM2_ESM.xlsx-Table_S3-Unnamed_2205

Genes (5): AMFR, CCR1, MINDY3, PLD3, RAB30
Column: 41593_2022_1161_MOESM2_ESM.xlsx-Table_S3-Unnamed_2206

Genes (5): FGF12, GMPR2, INSIG1, RAB31, ZNF33B
Column: 41593_2022_1161_MOESM2_ESM.xlsx-Table_S3-Unnamed_2207

Genes (5): IL10RB, MTMR8, RAB2A, RAB33A, TCN2
Column: 41593_2022_1161_MOESM2_ESM.xlsx-Table_S3-Unnamed_2208

Genes (5): CEACAM3, FLOT1, GRN, NXT2, RAB37
Column: 41593_2022_1161_MOESM2_ESM.xlsx-Table_S3-Unnamed_2209

Genes (5): DUS3L, RAB38, RGN, SCRN1, SPAG7
Column: 41593_2022_1161_MOESM2_ESM.xlsx-Table_S3-Unnamed_2210

Genes (5): CDK16, CS, PPIB, RAB39B, RBFA
Column: 41593_2022_1161_MOESM2_ESM.xlsx-Table_S3-Unnamed_2211

Genes (5): CD164, EPHB6, ITCH, NR5A1, RAB3A
Column: 41593_2022_1161_MOESM2_ESM.xlsx-Table_S3-Unnamed_2212

Genes (5): ERBB2, HMGB3, HNRNPA3, RAB3GAP2, TBC1D9
Column: 41593_2022_1161_MOESM2_ESM.xlsx-Table_S3-Unnamed_2213

Genes (5): CTBS, CXCR4, DNAJC11, NBAS, RAB40C
Column: 41593_2022_1161_MOESM2_ESM.xlsx-Table_S3-Unnamed_2214

Genes (5): ATXN2L, CLEC10A, FBXL12, HPD, RABGEF1
Column: 41593_2022_1161_MOESM2_ESM.xlsx-Table_S3-Unnamed_2216

Genes (5): HSPA6, RABGGTA, SGSM3, TCAF1, TMTC3
Column: 41593_2022_1161_MOESM2_ESM.xlsx-Table_S3-Unnamed_2217

Genes (5): ESS2, FCER2, ITGA4, RABGGTB, TNRC6B
Column: 41593_2022_1161_MOESM2_ESM.xlsx-Table_S3-Unnamed_2218

Genes (5): EBNA1BP2, GET1, NT5C2, RAD21L1, RAF1
Column: 41593_2022_1161_MOESM2_ESM.xlsx-Table_S3-Unnamed_2219

Genes (5): CHST10, NMT2, RAD23B, TST, ZCCHC12
Column: 41593_2022_1161_MOESM2_ESM.xlsx-Table_S3-Unnamed_2220

Genes (5): ABCA4, EVPL, OGT, RAD54L2, TIPIN
Column: 41593_2022_1161_MOESM2_ESM.xlsx-Table_S3-Unnamed_2221

Genes (5): AMT, CEBPE, DENND10, KCNAB2, RAD9B
Column: 41593_2022_1161_MOESM2_ESM.xlsx-Table_S3-Unnamed_2222

Genes (5): ATP1B3, MMD, RAI1, TK2, USP38
Column: 41593_2022_1161_MOESM2_ESM.xlsx-Table_S3-Unnamed_2224

Genes (5): ADGRE2, DRC2, LGALS9, RAI14, VIPR1
Column: 41593_2022_1161_MOESM2_ESM.xlsx-Table_S3-Unnamed_2225

Genes (5): ATG12, RALGDS, SLC6A1, SYNJ1, ZNF284
Column: 41593_2022_1161_MOESM2_ESM.xlsx-Table_S3-Unnamed_2226

Genes (5): CSF1R, EEF1G, GTF2E2, RALGPS2, ZNF232
Column: 41593_2022_1161_MOESM2_ESM.xlsx-Table_S3-Unnamed_2227

Genes (5): BCL7A, CLOCK, LRRC41, NGF, RANGAP1
Column: 41593_2022_1161_MOESM2_ESM.xlsx-Table_S3-Unnamed_2228

Genes (5): NELFE, PLXNC1, PTPN23, RAP1A, SSR1
Column: 41593_2022_1161_MOESM2_ESM.xlsx-Table_S3-Unnamed_2229

Genes (5): HACL2, KIDINS220, PPP1R12C, RAPGEF4, TESC
Column: 41593_2022_1161_MOESM2_ESM.xlsx-Table_S3-Unnamed_2230

Genes (5): DYNC1LI2, GABRG2, GALE, LTA, RAPGEF6
Column: 41593_2022_1161_MOESM2_ESM.xlsx-Table_S3-Unnamed_2231

Genes (5): ARCN1, RARA, S100A12, SBF2, USP36
Column: 41593_2022_1161_MOESM2_ESM.xlsx-Table_S3-Unnamed_2233

Genes (5): CHD1, EEF1G, EVC, LMTK1, PLAAT4
Column: 41593_2022_1161_MOESM2_ESM.xlsx-Table_S3-Unnamed_2234

Genes (5): BTD, KRIT1, RASA2, SPPL2B, TNFRSF10B
Column: 41593_2022_1161_MOESM2_ESM.xlsx-Table_S3-Unnamed_2235

Genes (5): LILRA2, RABL6, RASA4, RPL27A, SEMA7A
Column: 41593_2022_1161_MOESM2_ESM.xlsx-Table_S3-Unnamed_2236

Genes (5): BMF, MRPL3, MYC, NELFE, RASAL1
Column: 41593_2022_1161_MOESM2_ESM.xlsx-Table_S3-Unnamed_2237

Genes (5): ADA, KAT8, LNPEP, RASD2, SLC75A1
Column: 41593_2022_1161_MOESM2_ESM.xlsx-Table_S3-Unnamed_2238

Genes (5): LEP, NWD1, PHYH, RASGEF1C, TUBB2A
Column: 41593_2022_1161_MOESM2_ESM.xlsx-Table_S3-Unnamed_2239

Paper: PMC9630117 (part 12 of 13)
